Gene lists read by software from the paper's tables and supplementary files (Rummagene). Names were converted to human gene symbols, whatever the organism studied; row order is not kept.

Genes (6): AMBRA1, AXIN1, FOXC2, PRICKLE1, TBXT, TULP3
Column: v1.xml-Table_1-Gene

Genes (12): ATG2B, EWSR1, GPR83, IGBP1, MAGI3, MAML1, MTMR8, NUP205, PIK3R4, TSPEAR, TTC21A, ZNF790
Column: v1.xml-Table_2-Gene

Paper: PMC8995376
